Gene lists read by software from the paper's tables and supplementary files (Rummagene). Names were converted to human gene symbols, whatever the organism studied; row order is not kept.

Genes (9): ITGA2B CD2 CD33 ANPEP CD19 MME FCGR1A CD34 CD7
Column: cmar-11-3933.nxml--FITC
Caption: negative for CD41/CD61, cyCD3, and mCD3, in contrast to the ETP-ALL and T/M-MPAL cases (**Table S2**)  Summary of the immunophenotypic profile of acute leukemia with aberrant phenotypes, Brazil, 2005–2017CD34HLA-DRCD117TdTCD10aMPOCD11bCD13/CD33CD14CD15CD56T-cell markerscyCD3CD7CD1aCD2CD5mCD3CD4CD8

Genes (11): CD5 CD7 CD4 MME CD2 FUT4 CD14 CD8A NCAM1 KIT CD34
Column: cmar-11-3933.nxml--Unnamed_0

Paper: PMC6504706
